Paper: PMC8960659
Source: Rummagene, which extracts columns of genes from supplementary tables. Genes are given as human symbols even where the study used another organism, and not in the table's order.

Column: 401_2022_2406_MOESM1_ESM.docx-0-Gene_Symbol
Caption: Supplementary file1 (DOCX 13945 kb)
Genes (90): PRDX2, HRNR, GSDMA, MSN, PREP, CCT4, SSBP1, P4HB, PLS3, GOT2, TARS1, DSC1, ACOT7, TGM1, PDIA3, KHSRP, HSPA8, HSP90AA1, TALDO1, FKBP9, HSP90AB1, FLG2, NUCLEOLIN, HSPD1, PHGDH, BLMH, ANXA2, CASP14, HSPA4L, COL1A2, EEF2, ATP5F1B, HNRNPU, TKT, TRAP1, HSPA6, NHLRC2, CPOX, DCD, LDHB, ANXA6, YWHAE, GLB1, CPA4, LDHA, COL1A1, ARG1, SNCA, TGM3, HSPA9, CTPS1, HSPA5, PDIA6, PKM, GAPDH, PSMA1, KPLCE, HSPA2, PPA1, HSPE1, LTA4H, ACAT2, JUP, RPRD1A, CAPN1, PNP, DSP, ETFB, PFKP, VIM, GDI2, GMPS, GDI1, PAICS, HSPA4, ENO1, MDH1, DSG1, MDH2, EEF1G, GFAP, FUBP1, AHCY, SRM, SERPINB12, HSP90B1, CCT2, EZR, ACO2, PDIA4
